Paper: PMC5630201
Gene lists read by software from the paper's tables and supplementary files (Rummagene). Names were converted to human gene symbols, whatever the organism studied; row order is not kept.

Column: mmc2.xlsx-Sheet1-Unnamed_3
Genes (48): ABCD3 AHNAK ATRAID BSCL2 CNN3 CPSF7 CUTC CWF19L1 DAGLA DNAJC5G DTL EGR2 ELOVL2 EML3 ENTPD7 FADS1 FADS2 FEN1 GCNT2 GPN1 GTF3C2 HIF1AN INCENP JMJD1C LBHD1 MGAT5 MPV17L MRPL33 MRPL43 NDE1 NDUFB8 NPIPA1 NRBF2 NRBP1 PPM1G RRN3 RWDD3 SCD SDHAF2 SEC31B SLF2 SPTLC3 SYT7 TLCD4 TMEM14B TMEM170B TMEM258 TUT1

Column: mmc2.xlsx-Sheet1-Unnamed_4
Genes (47): ABCD3 AHNAK ATRAID BSCL2 CNN3 CPSF7 CUTC CWF19L1 DAGLA DNAJC5G DTL EGR2 ELOVL2 EML3 ENTPD7 FADS1 FADS2 FEN1 GCNT2 GPN1 GTF3C2 HIF1AN INCENP JMJD1C MGAT5 MPV17L MRPL33 MRPL43 NDE1 NDUFB8 NPIPA1 NRBF2 NRBP1 PPM1G RRN3 RWDD3 SCD SDHAF2 SEC31B SLF2 SPTLC3 SYT7 TLCD4 TMEM14B TMEM170B TMEM258 TUT1
